Paper: PMC11291049
Source: Rummagene, which extracts columns of genes from supplementary tables. Genes are given as human symbols even where the study used another organism, and not in the table's order.

Column: media-2.xlsx-Fibroblasts-Table_S2
Genes (2461): AADACL2 AADAT AASDH ABAT ABCA12 ABCA13 ABCA2 ABCA4 ABCA5 ABCA6 ABCA7 ABCA9 ABCB1 ABCB11 ABCC1 ABCC11 ABCC12 ABCC3 ABCC5 ABCC8 ABCC9 ABCF1 ABCF3 ABHD16A ABI3BP ABITRAM ABL1 ABLIM2 ABRAXAS1 ABTB3 ACAP3 ACBD7 ACE2 ACIN1 ACLY ACMSD ACOT11 ACOXL ACP3 ACSL3 ACSM3 ACSM5 ACSS2 ACTA1 ACTN3 ACTR10 ACTR3 ACTR5 ACTR8 ACYP2 ADAM12 ADAM17 ADAM2 ADAM20 ADAM30 ADAM7 ADAMTS1 ADAMTS19 ADAMTS20 ADAMTS3 ADAMTS6 ADAMTSL3 ADARB2 ADD1 ADGRA1 ADGRA2 ADGRE1 ADGRE3 ADGRG3 ADGRG4 ADGRG7 ADGRL1 ADGRL2 ADGRL3 ADGRV1 ADH1B AEBP2 AFF2 AFM AGAP1 AGBL3 AGGF1 AGPS AGRN AGXT AHI1 AIP AJAP1 AK5 AK9 AKAIN1 AKAP4 AKAP6 AKAP9 AKIP1 AKNA AKR1B15 AKR1C2 AKR1C8 AKT2 ALAD ALAS1 ALDH1A2 ALDH1L1 ALG3 ALG8 ALK ALPK3 ALX1 ALX4 AMBN AMDHD1 AMN ANAPC7 ANGPT4 ANGPTL6 ANHX ANK2 ANKFY1 ANKRD11 ANKRD12 ANKRD16 ANKRD17 ANKRD24 ANKRD30A ANKRD33 ANKRD34C ANKRD44 ANKS1B ANKUB1 ANO1 ANO5 ANO7 ANOS1 ANXA3 AOC3 AP1M1 AP1M2 AP2A1 AP3D1 APBA2 APBB1 APBB2 APC APCDD1 APLF APLN APLP1 APOB APOBEC1 APOE APOL1 AQP1 ARFGEF1 ARFGEF3 ARHGAP21 ARHGAP25 ARHGAP36 ARHGAP39 ARHGAP4 ARHGAP40 ARHGAP45 ARHGEF15 ARHGEF16 ARHGEF4 ARHGEF40 ARHGEF7 ARID2 ARMC5 ARMC7 ARMCX4 ARMH3 ARNT2 ARPC3 ARPP19 ARRDC3 ART3 ASAP3 ASB14 ASB18 ASB2 ASPH ASPHD1 ASPM ASTN1 ASXL1 ATAD2B ATAD3B ATG14 ATL2 ATP10A ATP13A5 ATP1A1 ATP1A2 ATP5MF-PTCD1 ATP6V0A4 ATP6V1F ATP8A1 ATP8A2 ATP8B3 ATP9B ATRNL1 ATXN2L ATXN7L2 AUTS2 AVIL AVPR2 B3GNT5 B4GALT5 BAAT BAG3 BAIAP2L1 BAIAP3 BANK1 BARD1 BBOX1 BBS4 BBS7 BBS9 BCHE BCL7C BCO1 BCORL1 BDH1 BDNF BDP1 BEST3 BHLHE40 BIN1 BIN3 BLNK BLTP1 BLTP2 BLZF1 BMP3 BMP5 BMPR1A BMPR1B BMS1 BNIPL BPIFB2 BPIFB4 BPIFB6 BRCA1 BRD10 BRD2 BRD8 BRDT BRF1 BRINP2 BRIP1 BRS3 BRSK2 BSN BTBD16 BTBD7 BTBD9 BTK BTNL3 BUB1 C10orf67 C11orf58 C12orf71 C13orf42 C14orf93 C17orf58 C1D C1orf87 C20orf173 C3 C3orf80 C5orf15 C6orf132 C7 C7orf57 C8orf74 C9orf50 CABIN1 CABP2 CABP5 CACNA1A CACNA1B CACNA1C CACNA1D CACNA1E CACNA1F CACNA1S CACNA2D4 CACNG7 CADM1 CADM2 CAGE1 CAMK1 CAMK2A CAMK2G CAND2 CAPN11 CAPN14 CAPN3 CAPN5 CARD10 CARD14 CARF CASC3 CASD1 CASP7 CASQ1 CATSPER2 CATSPERB CBL CBX8 CBY2 CC2D1A CCDC116 CCDC125 CCDC13 CCDC136 CCDC141 CCDC146 CCDC170 CCDC175 CCDC178 CCDC18 CCDC185 CCDC191 CCDC60 CCDC7 CCDC70 CCDC73 CCDC74A CCDC88B CCDC91 CCDC97 CCL18 CCL21 CCN2 CCNB3 CCNF CCR8 CCSER1 CCSER2 CCT3 CCT5 CCT8L2 CCZ1B CD14 CD1C CD200 CD209 CD36 CD46 CD48 CD84 CDC34 CDC42BPG CDC42EP3 CDC73 CDCA2 CDCA3 CDH1 CDH12 CDH17 CDH18 CDH2 CDH23 CDH4 CDH7 CDHR2 CDHR5 CDK5 CDKAL1 CDKL2 CDKL5 CECR2 CELSR2 CELSR3 CEMIP CEMIP2 CEP120 CEP128 CEP135 CEP164 CEP250 CEP350 CEP89 CERCAM CERS3 CES4A CES5A CETN1 CFAP126 CFAP20DC CFAP46 CFAP47 CFAP57 CFAP70 CFAP97 CFHR4 CHADL CHAF1A CHD2 CHD5 CHD7 CHD8 CHEK1 CHEK2 CHERP CHML CHN1 CHP1 CHP2 CHPF CHRNA3 CHRNA4 CHRNA9 CHRNB2 CHST15 CHST7 CHST8 CHTF18 CIB4 CIC CIITA CILP2 CIMAP2 CIMIP4 CISH CLCA1 CLCA4 CLCN2 CLDN18 CLEC16A CLEC4M CLN6 CLVS1 CMKLR1 CMPK1 CMPK2 CNBD2 CNGA1 CNGB1 CNNM1 CNOT12 CNR1 CNTLN CNTN4 CNTN5 COG6 COL11A1 COL12A1 COL13A1 COL15A1 COL17A1 COL18A1 COL19A1 COL1A1 COL20A1 COL22A1 COL24A1 COL25A1 COL2A1 COL4A2 COL4A3 COL4A4 COL4A5 COL4A6 COL5A3 COL6A5 COL7A1 COLEC10 COLEC12 COLGALT1 COMMD8 COPS9 COQ8A CORO7 COX15 CPA1 CPA3 CPEB3 CPLANE1 CPNE2 CPNE4 CPNE6 CPNE8 CPS1 CPVL CRACDL CRACR2A CRAT CREB5 CRISP2 CRLF1 CRLF2 CRTAM CRY2 CRYBG2 CSE1L CSF2RB CSK CSMD3 CSN1S1 CSPG4 CT47B1 CTBP1 CTC1 CTCF CTLA4 CTNNA1 CTNND2 CTPS2 CTRL CTTNBP2 CUBN CUL9 CUX2 CWC22 CXCR2 CYBA CYFIP1 CYP11B2 CYP1A1 CYP2B6 CYP2C18 CYP2C8 CYP3A5 CYP4F11 CYP4F3 CYP7A1 CYTH1 D2HGDH DACT1 DAPK3 DCC DCDC1 DCDC2 DCHS2 DDB1 DDHD1 DDIAS DDN DDOST DDRGK1 DDX23 DDX24 DDX27 DDX3X DDX3Y DDX59 DDX60 DDX60L DECR2 DEF8 DENND2B DENND2C DENND4A DENND4B DENND5A DENND5B DEPDC7 DGAT2 DGCR8 DGKB DGKH DHX34 DHX35 DHX38 DIAPH3 DICER1 DIDO1 DIP2A DIP2C DIS3 DLG2 DLG4 DLGAP2 DMBT1 DMD DMRTA2 DMXL1 DNAAF11 DNAH17 DNAH2 DNAH3 DNAH5 DNAH6 DNAH7 DNAH8 DNAH9 DNAJA3 DNAJC11 DNASE2B DNHD1 DNM2 DNM3 DNMBP DNMT1 DNMT3L DOCK11 DOCK6 DOCK7 DOCK8 DOCK9 DOP1B DPM2 DPP10 DPP6 DPYSL2 DPYSL3 DRC11 DRC11L DSC1 DSC3 DSCAM DSCAML1 DSEL DSG1 DSG3 DSP DSPP DST DTL DTX3L DUOX1 DUSP10 DUSP19 DUSP22 DXO DYNC1H1 DYNC2H1 DYNLT5 DYRK1B DZANK1 E2F8 ECE2 ECEL1 ECPAS ECT2L EDC4 EFCAB9 EFHC1 EFHC2 EFHD1 EGF EIF2AK4 EIF2B2 EIF2S3B EIF3K ELAVL2 ELF3 ELK1 ELOVL7 ELP1 ELSPBP1 EMILIN3 EML5 ENG ENO2 ENOSF1 ENPP1 ENPP6 ENTHD1 ENTPD6 ENTREP3 EPAS1 EPB41 EPB41L4B EPCAM EPHA1 EPHA2 EPHA5 EPHA6 EPHB4 EPM2A EPN1 EPRS1 EPS15L1 ERAL1 ERAS ERBB4 ERCC3 ERICH3 ERLEC1 ERV3-1 ESCO2 ESPL1 ESRP2 ETV3 ETV6 ETV7 EVC2 EVPL EXOSC9 EYA2 EYA3 F11 F12 F13B F2 F5 F8 FA2H FAM107B FAM131A FAM169A FAM178B FAM184A FAM194C FAM47A FAM50A FAM89B FANCD2 FANCE FANCM FAP FARP2 FASTKD2 FAT1 FAT2 FAT3 FATE1 FBLL1 FBN1 FBN2 FBN3 FBXL14 FBXL2 FBXL7 FBXO25 FBXO3 FBXO30 FBXO39 FBXO40 FBXO46 FBXO6 FBXW8 FCER1G FCGBP FCHO2 FCRL5 FCRLA FCSK FDPS FDXACB1 FER1L6 FEZ1 FGD4 FGF13 FGF19 FGFR2 FGFR4 FGG FHIP1B FHL2 FHOD3 FIGN FKBP15 FKBPL FLG FLG2 FLI1 FLNA FLNB FLRT2 FMN1 FMN2 FN1 FN3K FOXD1 FOXN2 FOXO1 FOXR2 FRAS1 FREM1 FREM2 FRMPD1 FRMPD3 FRMPD4 FRZB FSCB FSIP2 FSTL4 FUBP3 FUT3 FXYD2 FYB1 FZD10 FZD6 FZD8 FZD9 G3BP1 GABARAP GABRA2 GABRA5 GABRD GABRE GABRR2 GAD2 GALC GALNT13 GAPDH GAPVD1 GAREM1 GARIN5A GARIN5B GARNL3 GAS2L3 GAS6 GATA2 GBA3 GBF1 GBP3 GBP4 GBP7 GCN1 GCNA GCSH GDAP1 GDF7 GDNF GEMIN7 GFI1B GGA3 GHRL GIGYF1 GIMAP5 GINS1 GIT1 GIT2 GJC2 GJE1 GK2 GK5 GLB1L2 GLDC GLDN GLIPR1 GLIPR1L2 GLIS1 GLIS3 GLP1R GLS GLYAT GLYR1 GMNC GNA14 GNAZ GNB3 GNB5 GNPAT GOLGB1 GOSR2 GP2 GPC3 GPHN GPN3 GPR107 GPR158 GPRIN1 GRB7 GREB1L GRIA3 GRID2 GRID2IP GRIK3 GRIN2A GRIN2B GRIP2 GRK4 GRK5 GRK7 GRM2 GRM4 GRM5 GRXCR1 GSDMD GSG1 GSTCD GTF2F1 GTF2IRD1 GTF3C5 GTPBP2 GTPBP3 GUCY1B1 GUCY2C GUCY2D GUCY2F GZF1 H1-1 H1-7 HACD3 HADH HAP1 HAPLN3 HAPSTR1 HAVCR1 HCAR1 HCCS HCFC1 HCFC2 HCK HCLS1 HCN1 HCN2 HCRTR2 HDAC1 HDAC10 HDAC6 HDAC7 HDAC9 HEATR1 HEATR6 HEATR9 HECA HECTD1 HELB HELZ2 HEMK1 HEPH HERC2 HERC4 HERC5 HGFAC HIBADH HIKESHI HINT2 HIP1R HIRA HIVEP1 HIVEP2 HJV HKDC1 HMGCR HMGCS2 HMGN5 HNF1A HNF4G HNRNPF HNRNPLL HORMAD2 HOXB1 HOXB3 HPF1 HPS4 HRNR HS2ST1 HS6ST2 HSD11B1L HSF5 HSPA5 HSPG2 HTR2C HTR3B HTR3D HTR4 HYDIN HYOU1 IBSP ICA1 ICE1 ICE2 IDO1 IDO2 IFIT1B IFNAR1 IFNG IFNGR1 IFT122 IFT172 IFT27 IGF2BP1 IGF2BP2 IGF2R IGSF10 IGSF11 IGSF9 IHH IHO1 IKZF1 IKZF4 IL17RE IL18RAP IL23R IL5RA IMPG2 INF2 INO80B INPP4B INPP5D INPP5J INPPL1 INSC INSIG1 INSYN1 INTS10 IPCEF1 IPO8 IQCE IQGAP2 IQSEC1 IQUB IRF2BP1 IRS1 ITGA6 ITGA7 ITGA9 ITGAE ITGAL ITIH2 ITIH6 ITLN1 ITPA ITPR1 ITPR2 ITPR3 ITPRID1 ITSN1 JADE3 JAK2 JAK3 JPH1 JPT1 KANSL3 KAT2B KAT6A KATNAL2 KBTBD12 KBTBD7 KCNA10 KCNAB2 KCNB1 KCNC1 KCNC2 KCNH1 KCNH2 KCNH8 KCNJ1 KCNJ13 KCNMA1 KCNN1 KCNN2 KCNQ5 KCNRG KCNU1 KCNV1 KCNV2 KCP KCTD19 KCTD21 KCTD8 KDM4B KDM5A KDM5B KDM5C KDR KHDC4 KHDRBS2 KHSRP KIAA0319 KIAA0408 KIAA0586 KIAA0825 KIAA1217 KIAA1549 KIAA1614 KIF11 KIF17 KIF18B KIF1C KIF21A KIF21B KIF26A KIF26B KIF4B KIF7 KIFAP3 KIFC1 KLC1 KLC3 KLF16 KLHDC3 KLHDC8A KLHL2 KLHL34 KLHL36 KLHL6 KMT2A KMT2B KMT2D KNL1 KPNB1 KRAS KRT10 KRT13 KRT15 KRT19 KRT24 KRT3 KRT33A KRT5 KRT6B KRT7 KRT71 KRT76 KRT8 KRT84 KRT86 KRT9 KRTAP5-10 KRTAP5-6 KSR2 KY L1CAM L1TD1 L3MBTL1 L3MBTL4 LACRT LACTBL1 LAD1 LAIR2 LAMA3 LAMA4 LAMA5 LAMC1 LARGE2 LARP6 LARS2 LCMT2 LCN8 LCORL LDLRAD4 LEPR LHX1 LILRA4 LIMS2 LIN52 LIN54 LIPA LIPM LITAF LLGL2 LMAN1L LMBR1L LMF1 LMOD2 LMTK2 LNX1 LOXHD1 LOXL4 LPAR1 LPAR2 LPO LRATD1 LRATD2 LRCH4 LRIF1 LRIT2 LRIT3 LRP1 LRP1B LRP2 LRRC34 LRRC43 LRRC49 LRRC4B LRRC53 LRRC63 LRRC7 LRRC9 LRRN2 LRTM2 LRTM3 LSR LTBP2 LTV1 LY75-CD302 LYPD2 LYPLA1 LYST LZTFL1 LZTS2 MACC1 MACF1 MAD2L1 MAGEA11 MAGEA3 MAGEC1 MAGEC3 MAGEL2 MAGI1 MAGI2 MAL2 MAMDC2 MAMLD1 MAN1B1 MAN2C1 MAP1A MAP1B MAP2K6 MAP3K19 MAP3K5 MAP3K7 MAP4K4 MAP7 MAPK13 MAPK15 MAPK4 MAPK7 MAPT MARCHF10 MARCHF8 MARCO MARF1 MAST3 MAST4 MBIP MBOAT1 MCCC2 MCM2 MCM4 MDC1 MDFI MDH1B MDH2 MDK MECP2 MED12L MED23 MED24 MEGF6 MEI4 MEIS1 MEP1A MERTK MET METTL8 MGA MGAM MGAT4B MGAT4C MGST1 MIA3 MICB MICU2 MID1 MIEF1 MIEN1 MIGA2 MINDY4 MINK1 MKKS MKS1 MLH1 MLIP MLLT10 MLNR MLPH MLYCD MN1 MOB2 MOCOS MOG MON2 MORC3 MORN4 MPDZ MPHOSPH6 MPL MPP1 MPPE1 MRC2 MRGPRX4 MROH2B MROH5 MROH6 MROH7 MROH9 MRPL21 MRPL28 MS4A1 MS4A14 MS4A6A MSANTD3-TMEFF1 MSH4 MSRB1 MTA1 MTBP MTCH1 MTCL1 MTCL3 MTERF1 MTMR1 MTMR11 MTMR14 MTMR4 MTOR MTUS2 MUC16 MUC17 MUC19 MUC22 MUC5AC MUC5B MVB12A MYADML2 MYB MYBL2 MYBPC1 MYBPC2 MYCBP2 MYH14 MYH2 MYH7 MYH9 MYL6B MYL7 MYLIP MYLK MYLK3 MYO10 MYO18B MYO1A MYO1C MYO5B MYO5C MYO7A MYO7B MYPOP MYRF MYRIP NAA11 NAA15 NAA35 NAAA NAB2 NABP2 NACA2 NADK NALCN NAMPT NAPB NAV2 NBEAL1 NCAM2 NCAN NCAPD2 NCKAP5 NCOA2 NCOR2 NCR1 NCR2 NDNF NDP NDUFAF6 NDUFB2 NDUFB8 NDUFV1 NEB NEDD4L NEFM NEK1 NEK10 NEK3 NEK5 NELFB NELFCD NEMP1 NETO1 NETO2 NEU1 NEU3 NEUROD1 NEUROD6 NEXMIF NFAM1 NFATC2 NFKBIB NFYB NGRN NHSL1 NIP7 NIPAL4 NIPBL NIPSNAP2 NLRC5 NLRP1 NLRP10 NLRP11 NLRP13 NLRP14 NLRP2 NLRP3 NLRP4 NME7 NMUR2 NOL6 NOS3 NOSIP NOTCH3 NOX4 NPAP1 NPAS2 NPAS3 NPAS4 NPAT NPC1L1 NPEPL1 NPHP1 NPLOC4 NPR3 NPS NPY1R NR0B1 NR3C1 NR3C2 NR4A1 NRAP NRBP1 NRG1 NRK NRL NRROS NSD1 NSD3 NSG1 NSUN2 NT5M NTN5 NTRK2 NTRK3 NUBPL NUP188 NUP210 NUP214 NUP42 NUP58 NUP93 NUTM1 NWD1 NWD2 NXF1 NXNL1 NXPE3 NXPE4 NYX OAS3 OBP2B OBSCN ODAD2 OFD1 OGDH OLFM3 OOEP OPALIN OPRL1 OPRM1 OR10G7 OR10H5 OR10Q1 OR11H6 OR12D2 OR13A1 OR1L4 OR1N1 OR1S1 OR2AJ1 OR2B2 OR2C1 OR2D3 OR2L13 OR2L8 OR2T6 OR4C16 OR4C5 OR4D1 OR4D10 OR4K5 OR4M1 OR4N2 OR4N5 OR4P4 OR4S2 OR51B2 OR51E2 OR51G1 OR52A1 OR52A5 OR52J3 OR52R1 OR56A3 OR5A2 OR5H2 OR5L2 OR5T2 OR6A2 OR6C1 OR6C70 OR6C75 OR6C76 OR6F1 OR6K3 OR6K6 OR6P1 OR6Q1 OR7A5 OR8A1 OR8B12 OR8B3 OSBPL2 OSBPL6 OSM OTC OTOA OTOF OTOG OTOL1 OTUD5 P2RX1 P2RY4 P3H3 PABPC3 PADI6 PAF1 PAFAH1B1 PALMD PANK4 PAPPA2 PARD6A PARD6B PARN PARP1 PARP15 PARP3 PARVB PASD1 PASK PATJ PAWR PAX4 PAX6 PAX8 PBK PBXIP1 PC PCARE PCBP4 PCDH10 PCDHA13 PCDHB11 PCDHB6 PCDHB8 PCDHGA1 PCDHGA10 PCDHGA3 PCDHGA4 PCDHGA5 PCDHGA6 PCDHGA8 PCLO PCNT PCNX2 PCSK4 PCSK6 PCSK9 PDCD11 PDCL PDCL3 PDE11A PDE1C PDE3A PDE6A PDE7B PDK3 PDLIM7 PDP2 PDS5B PDXDC1 PDZD7 PDZD8 PDZD9 PEAK1 PECR PELP1 PER2 PEX1 PFAS PFKFB3 PFKP PGAP2 PGAP6 PGGHG PGLYRP2 PGM1 PHKA1 PHKB PHLDB1 PHLDB3 PHLPP2 PHOSPHO1 PHRF1 PHYHD1 PI4K2B PIAS1 PIERCE2 PIEZO2 PIF1 PIGX PIK3AP1 PIK3R5 PIKFYVE PILRA PIR PITX2 PKD1L1 PKD1L2 PKD1L3 PKD2L1 PKHD1 PKLR PKN3 PKNOX2 PKP2 PLA2G4A PLA2G4E PLB1 PLCB1 PLCH1 PLCH2 PLD5 PLD6 PLEC PLEK PLEKHA7 PLEKHG3 PLEKHG4B PLEKHG5 PLEKHG6 PLGLB2 PLK4 PLPPR4 PLS1 PLSCR2 PLXDC1 PLXDC2 PLXNA1 PLXNB3 PMM2 PNLDC1 PNLIPRP2 PNPLA7 POLB POLD2 POLE POLI POLQ POLR1C POLR3C POLR3E POLRMT POM121L2 PON1 POP1 POU5F1B PPARA PPARGC1B PPFIA4 PPP1R17 PPP2R2C PPP2R5E PPP4R1 PPP5C PRAG1 PRAMEF7 PRB4 PRDM11 PRDM6 PRDM9 PRELID3A PREP PRF1 PRKAA2 PRKAG2 PRKCA PRKCG PRKD3 PRKN PRND PRODH2 PROX2 PRPF19 PRPF38A PRPH2 PRR12 PRSS16 PRSS57 PRTG PRUNE2 PSG9 PSIP1 PSMA8 PSMD2 PSME4 PSMG1 PSMG4 PTAFR PTCH1 PTCH2 PTCHD1 PTCHD3 PTCHD4 PTGS1 PTK2B PTK7 PTPN12 PTPN23 PTPRB PTPRD PTPRF PTPRN PTPRN2 PTPRO PTPRQ PTPRU PTPRZ1 PYGO2 PYURF RAB11A RAB11FIP5 RAB19 RAB24 RAB30 RAB39B RAB44 RAB7A RABGAP1L RAD18 RAD51AP2 RAF1 RAG1 RALGAPA1 RALGPS2 RALYL RANBP17 RANBP6 RAP1GDS1 RAPGEF1 RAPGEF4 RAPGEF6 RASA3 RASAL1 RASAL2 RASGEF1C RASGRP3 RASGRP4 RASIP1 RASL12 RASSF6 RBBP4 RBBP6 RBFA RBFOX1 RBL2 RBM10 RBM11 RBM19 RBM20 RBM45 RBM47 RBP3 RBPJL RCC2 RD3 REEP3 REG1B REN REPS2 RERG REST REV1 REV3L RFESD RFX1 RGMA RGS21 RGS6 RGS7 RGSL1 RHBDF2 RHBDL3 RHOJ RIMBP2 RIMKLA RIMS1 RIMS2 RIPOR2 RLIG1 RLN3 RMDN2 RMND5B RNASET2 RNF123 RNF150 RNF213 RNF40 ROBO1 ROBO3 ROM1 ROS1 RP1L1 RPA4 RPAP1 RPAP2 RPH3AL RPL19 RPL7L1 RPRD2 RPS6KA2 RPS6KA5 RPS6KL1 RPTOR RRBP1 RRP12 RRP1B RSPO3 RSRC2 RTEL1 RTF2 RTL1 RTL3 RTN4R RTN4RL2 RTTN RUFY1 RUNX1 RUSC1 RUVBL2 RYR1 RYR2 RYR3 S100A16 S1PR3 SACK1B SACK1H SACS SAFB2 SALL2 SAMD7 SAMD9 SAPCD2 SBF1 SCAF1 SCAF4 SCAMP4 SCAND3 SCD SCG2 SCML2 SCML4 SCN11A SCN1A SCN4A SCN5A SCN8A SCNN1B SCYL2 SDAD1 SDK2 SDR42E1 SDR9C7 SEC14L4 SEC14L5 SEC16A SEC16B SEC23A SEC23B SEC31B SEL1L3 SELENOP SEMA3D SEMA4A SEMA5A SEMG1 SEMG2 SENP2 SEPTIN9 SERPINA12 SERPINB13 SERPINB8 SERPINI2 SETD4 SETD7 SETDB2 SFI1 SFMBT2 SFTPA1 SFTPB SGCZ SGK1 SGPP1 SGPP2 SGSM1 SGSM3 SGTA SH2D1B SH2D3A SH2D6 SH3BGRL SH3GL2 SH3GL3 SH3PXD2A SHANK3 SHCBP1L SHH SHOC2 SHPK SHPRH SHROOM2 SHROOM4 SI SIGLEC5 SIL1 SIPA1L2 SKAP1 SKAP2 SLAMF7 SLBP SLC11A2 SLC12A3 SLC12A7 SLC12A9 SLC13A1 SLC15A2 SLC16A10 SLC17A3 SLC17A5 SLC1A6 SLC22A10 SLC22A8 SLC24A5 SLC25A13 SLC25A20 SLC25A23 SLC25A32 SLC26A5 SLC26A9 SLC28A3 SLC29A2 SLC2A2 SLC2A5 SLC2A7 SLC30A10 SLC34A3 SLC35A4 SLC35F1 SLC37A1 SLC38A7 SLC38A8 SLC39A12 SLC39A5 SLC3A1 SLC3A2 SLC43A1 SLC44A2 SLC44A4 SLC44A5 SLC4A4 SLC5A10 SLC5A11 SLC5A12 SLC5A8 SLC6A11 SLC6A2 SLC6A4 SLC6A8 SLC7A14 SLC7A2 SLC7A3 SLC7A6OS SLC8A1 SLC9A2 SLC9C1 SLCO3A1 SLCO4A1 SLCO4C1 SLCO5A1 SLFN14 SLIT1 SLITRK5 SLITRK6 SLX4 SMARCA2 SMARCC1 SMARCC2 SMC4 SMCO1 SMG6 SMIM22 SMPD1 SMTN SNAP25 SNAP91 SNAPC4 SNCAIP SNRPB SNX2 SNX20 SNX31 SNX8 SOAT2 SORBS1 SORCS2 SORCS3 SOX14 SOX30 SP100 SP110 SP140 SP7 SPAG1 SPATA17 SPATA2 SPATA21 SPATA31E1 SPATA31H1 SPC24 SPCS2 SPECC1L SPEF2 SPINK5 SPMAP2 SPMAP2L SPMIP7 SPRED1 SPRYD4 SPTA1 SPTBN1 SPTBN2 SPTBN4 SPTBN5 SPTY2D1 SRARP SRBD1 SSC5D ST3GAL3 ST6GAL2 ST7 ST8SIA2 ST8SIA3 ST8SIA4 STAB1 STARD3 STARD4 STARD6 STIM1 STING1 STK10 STK36 STK39 STMN4 STON1 STRIP1 STT3A STXBP1 STXBP2 STXBP5L SUCNR1 SUCO SUGP2 SUGT1 SULT1A1 SULT1C3 SUN5 SUPT6H SURF6 SV2A SV2C SVOP SYNE1 SYNE2 SYNJ2 SYNM SYNPO2 SYNPR SYP SYT10 SYT14 SYT15 SYT16 SYT8 SYTL2 SZRD1 SZT2 TAAR2 TACC3 TAF15 TARS1 TAS1R2 TAS2R38 TAS2R42 TASOR2 TATDN2 TBC1D1 TBC1D13 TBC1D23 TBC1D30 TBC1D31 TBC1D5 TBCD TBCK TBR1 TBX22 TBX3 TBX5 TCERG1L TCF3 TCF4 TCF7L2 TCP11L2 TDRD7 TDRD9 TDRKH TECPR1 TEFM TENM1 TENM2 TENM3 TENT2 TENT4B TEP1 TERT TET2 TEX13B TEX15 TFAP2D TFDP3 TFPT TG TGDS TGFB1I1 TGM4 THADA THAP9 THBD THEMIS THOC2 THSD1 THSD7B TIAM1 TICAM1 TIFAB TIGD3 TIGIT TIMD4 TIMM44 TIMP3 TJP2 TLR8 TM4SF20 TM9SF4 TMCO5A TMED8 TMEFF1 TMEM11 TMEM121B TMEM128 TMEM132B TMEM132C TMEM132D TMEM141 TMEM145 TMEM177 TMEM182 TMEM184C TMEM202 TMEM207 TMEM209 TMEM25 TMEM255B TMEM266 TMEM33 TMEM39B TMPO TMPRSS11B TMPRSS12 TMPRSS4 TMPRSS7 TMPRSS9 TMTC4 TNC TNFRSF1B TNFRSF8 TNFRSF9 TNFSF9 TNIK TNPO2 TNRC18 TNXB TOGARAM2 TOP2B TOP3B TOPAZ1 TOR1AIP1 TP53BP1 TP53TG5 TP73 TPM4 TPR TPTE TRAF1 TRANK1 TRAPPC2L TRAPPC3L TRAPPC9 TREML4 TRHR TRIM27 TRIM35 TRIM4 TRIM48 TRIM5 TRIM58 TRIM64C TRIM67 TRIML1 TRIOBP TRIP11 TRIP12 TRIP13 TRMT10C TRMT112 TRMT2B TROAP TRPM1 TRPM6 TRPM7 TRPM8 TRPV1 TSC1 TSC2 TSHZ1 TSHZ2 TSKU TSPAN4 TSPAN5 TSPAN7 TSPOAP1 TSPYL1 TTBK2 TTC21B TTC23 TTC24 TTC29 TTC6 TTC9B TTC9C TTK TTN TUBA3C TUBB TUBB8 TUBGCP6 TULP3 TXK TXNDC15 UAP1 UBASH3A UBE2H UBE2L3 UBE3B UBN1 UBQLN4 UBR2 UBR4 UBR5 UCK1 UCKL1 UGGT1 UGGT2 UGP2 UGT1A9 UGT3A1 UHRF2 ULK2 UNC13C UNC45A UNC5C UNC79 UNC80 UPF3A UPK1B URB1 URGCP-MRPS24 USE1 USH1C USH2A USP14 USP22 USP24 USP34 USP36 USP43 USP6 UTP20 UTRN UVSSA VANGL2 VASH1 VCAN VCP VCPIP1 VEGFA VEPH1 VGLL3 VIPAS39 VIT VPS13A VPS13B VPS13D VPS28 VPS33A VPS35L VPS36 VPS39 VPS51 VPS52 VSIG10 VSTM1 VSTM2B VWA8 VWF WASHC4 WDFY4 WDR17 WDR20 WDR24 WDR31 WDR64 WHRN WNK4 WNT5A WNT9B WSCD1 WT1 XAF1 XIAP XIRP2 XKR6 XPC XPO5 XPR1 XRN1 XRRA1 XYLB YAP1 YEATS2 YES1 YIF1A YLPM1 ZAN ZBED1 ZBED8 ZBP1 ZBTB26 ZBTB4 ZBTB5 ZC3H11D ZC3H12C ZC3H13 ZC3H4 ZC3H7B ZCCHC8 ZCRB1 ZCWPW1 ZDBF2 ZEB1 ZFAND5 ZFAT ZFC3H1 ZFHX2 ZFP64 ZFP92 ZFYVE26 ZFYVE27 ZFYVE9 ZHX3 ZMIZ2 ZMYM3 ZMYND12 ZMYND8 ZNF136 ZNF182 ZNF217 ZNF226 ZNF229 ZNF264 ZNF274 ZNF285 ZNF317 ZNF318 ZNF319 ZNF32 ZNF341 ZNF382 ZNF384 ZNF385C ZNF398 ZNF407 ZNF423 ZNF425 ZNF430 ZNF433 ZNF443 ZNF444 ZNF469 ZNF470 ZNF480 ZNF500 ZNF516 ZNF518A ZNF521 ZNF528 ZNF530 ZNF541 ZNF546 ZNF572 ZNF584 ZNF585A ZNF594 ZNF608 ZNF616 ZNF618 ZNF646 ZNF653 ZNF662 ZNF667 ZNF684 ZNF697 ZNF705A ZNF706 ZNF71 ZNF746 ZNF77 ZNF785 ZNF786 ZNF789 ZNF791 ZNF804A ZNF804B ZNF835 ZNF836 ZNF843 ZNF846 ZNF875 ZP1 ZP2 ZRANB2 ZRANB3 ZSCAN1 ZSCAN5B ZW10 ZYX

Column: media-4.xlsx-v_3_0TargetGenes-Unnamed_1
Genes (535): ABCB1 ABL1 ABL2 ACVR1 ACVR1B ACVR2A ADGRA2 AJUBA AKT1 AKT2 AKT3 ALDH7A1 ALK AMER1 APC APOBEC3G AR ARAF ARFRP1 ARHGAP35 ARID1A ARID1B ARID2 ARID5B ASH2L ASXL1 ASXL2 ATF1 ATM ATR ATRX ATXN1 AURKA AURKB AXIN1 AXIN2 AXL B4GALT3 BAP1 BARD1 BCL10 BCL11B BCL2 BCL2A1 BCL2L12 BCL2L2 BCL6 BCOR BCORL1 BIRC3 BLM BRAF BRCA1 BRCA2 BRD4 BRIP1 BTK CALR CARD11 CBFB CBL CCN6 CCND1 CCND2 CCND3 CCNE1 CCNQ CD163L1 CD274 CD79A CD79B CDC42 CDC73 CDH1 CDH2 CDH20 CDH4 CDH5 CDK12 CDK4 CDK6 CDK8 CDKN1A CDKN1B CDKN2A CDKN2B CDKN2C CEBPA CHD4 CHEK1 CHEK2 CIC CILK1 CKS1B CLDN18 COL1A1 COL2A1 CREBBP CRKL CRLF2 CSF1R CSF3R CTCF CTNNA1 CTNNB1 CUL3 CUX1 CXCR4 CYLD CYP2C8 CYP2D6 CYP3A4 CYP3A5 DAXX DCC DDIT3 DDR2 DDX3X DICER1 DNMT3A DOT1L DPYD DUSP2 DUSP4 DUSP6 DYNC1I1 EBF1 EDNRB EGFR EGR3 EIF1AX EIF4A2 ELF3 EMSY EP300 EPCAM EPHA3 EPHA5 EPHA6 EPHA7 EPHB1 EPHB4 EPHB6 EPPK1 ERBB2 ERBB3 ERBB4 ERCC2 ERCC6L ERG ESPL1 ESR1 ESR2 ETS1 ETV6 EWSR1 EZH1 EZH2 FANCA FANCC FANCD2 FANCE FANCF FANCG FANCL FBXO43 FBXW7 FGF10 FGF14 FGF19 FGF23 FGF3 FGF4 FGF6 FGFR1 FGFR2 FGFR3 FGFR4 FH FHIT FKBP9 FLCN FLT1 FLT3 FLT4 FOXA1 FOXA2 FOXL2 FOXO1 FOXO3 FOXP1 FOXP4 FSIP1 FUBP1 FUS FYN GAB2 GAK GATA1 GATA2 GATA3 GID4 GIGYF2 GIPC3 GLI1 GLI2 GNA11 GNA13 GNAQ GNAS GPSM1 GRIN2A GRM3 GSK3A GSK3B GSTP1 GTF2I GUCY1A2 H1-2 H3-3A H3-3B H3-5 H3C2 HDAC9 HGF HIF1A HLA-A HNF1A HOXA3 HOXB13 HRAS HSP90AA1 HSPA2 HSPA5 ID3 IDH1 IDH2 IGF1R IGF2R IKBKE IKZF1 IKZF2 IKZF3 IL36A IL7R INHBA INSR IRF4 IRS2 JAK1 JAK2 JAK3 JAZF1 JUN KAT6A KDM5A KDM5C KDM6A KDR KEAP1 KIT KLF4 KLHL6 KMT2A KMT2B KMT2C KMT2D KRAS LARS1 LEF1 LIFR LRP1B LRP6 LRRK2 LTK MAF MAFB MAP2K1 MAP2K2 MAP2K4 MAP3K1 MAP3K2 MAP3K5 MAP3K7 MAP3K9 MAPK1 MAPK8IP1 MCL1 MCTP1 MDM2 MDM4 MECOM MED12 MEF2B MEN1 MET MGA MITF MLH1 MPL MRAS MRE11 MSH2 MSH6 MTOR MUTYH MYB MYBL1 MYC MYCL MYCN MYD88 MYH9 NAV3 NBN NCOR1 NF1 NF2 NFE2L2 NFE2L3 NFKBIA NFKBIE NIPBL NKX2-1 NOTCH1 NOTCH2 NOTCH3 NOTCH4 NPM1 NRAS NSD1 NSD2 NT5C2 NTRK1 NTRK2 NTRK3 NUP93 NUP98 NUTM1 OR5L1 PAK3 PALB2 PAX3 PAX5 PAX8 PBRM1 PCBP1 PDCD1LG2 PDGFB PDGFRA PDGFRB PDK1 PDPK1 PDS5B PHF6 PHLPP2 PIK3CA PIK3CG PIK3R1 PIK3R2 PIM1 PKHD1 PLCG1 PLCH2 PMS2 POLD1 POLE POLQ POT1 POU3F2 PPM1D PPP2R1A PPP6C PRDM1 PRKACA PRKAR1A PRKCA PRKDC PRSS1 PRX PTCH1 PTCH2 PTEN PTK2B PTPN1 PTPN11 PTPRD PTPRK PTPRT PYDC2 RAC1 RAC2 RAD21 RAD50 RAD51 RAD51C RAD51D RAF1 RARA RASA1 RB1 RBM10 REL RELA RET RHEB RHOA RHOT1 RICTOR RIT1 RNF43 ROS1 RPL22 RPL5 RPTOR RRAS RRAS2 RUNX1 RUNX1T1 SDHA SDHB SDHC SDHD SETBP1 SETD2 SF3B1 SGK1 SH2B3 SHH SHOC2 SIN3A SLITRK6 SMAD2 SMAD3 SMAD4 SMARCA2 SMARCA4 SMARCB1 SMC1A SMC3 SMG7 SMO SNX31 SOCS1 SOS1 SOS2 SOX10 SOX17 SOX2 SOX9 SPEN SPOP SPRED1 SPRY1 SPRY2 SPRY4 SPTA1 SRC SRSF2 SS18 STAG1 STAG2 STAT3 STAT4 STAT5A STAT5B STAT6 STK11 SUFU SUZ12 TACC1 TADA1 TADA2B TAF1 TAS2R60 TBL1XR1 TBX22 TBX3 TCF3 TCF4 TCF7L2 TCL1A TENT5C TERT TET2 TFE3 TFEB TGFBR2 TLR4 TMPRSS2 TNC TNFAIP3 TNFRSF14 TNKS TNKS2 TOP1 TP53 TP63 TPMT TRAF7 TRPM1 TRPM3 TRRAP TSC1 TSC2 TSHR TSHZ2 TSHZ3 TSPY1 U2AF1 UGT1A1 UGT1A7 USP6 USP7 USP9X VAT1L VEZF1 VHL WAPL WHR1 WRN WT1 XPO1 XRCC2 XRCC3 XRCC5 XRCC6 YAP1 YWHAE ZFHX3 ZMYM3 ZNF217 ZNF668 ZNF703 ZRSR2

Column: media-5.xlsx-TableS5-Unnamed_1
Genes (612): A2ML1 ABCB1 ABCD1 ABL1 ABL2 ABTB3 ACAT1 ACVR1 ACVR1B ACVR2A ADAMTS17 ADARB2 ADGRA2 ADGRV1 AIMP2 AJUBA AKT1 AKT2 AKT3 ALDH7A1 ALK AMER1 ANKRD55 ANO2 APC APOBEC3G AR ARAF ARFRP1 ARHGAP35 ARID1A ARID1B ARID2 ARID5B ARSG ASH2L ASIC2 ASTN1 ASXL1 ASXL2 ASZ1 ATF7 ATM ATR ATRX ATXN1 AURKB AXIN1 AXIN2 AXL B4GALT3 BAP1 BARD1 BAZ2A BCL10 BCL11B BCL2A1 BCL2L12 BCOR BCORL1 BIN3 BIRC3 BLM BRAF BRCA1 BRCA2 BRD4 BRIP1 BTK BUD31 CACNA1B CACNA1S CALR CARD11 CBFB CBL CCDC146 CCDC61 CCDC7 CCND1 CCND3 CCNE1 CD163L1 CD79A CDC73 CDH1 CDH2 CDH20 CDH4 CDH5 CDK12 CDK4 CDK8 CDKN2A CDKN2C CEBPA CECR2 CHD4 CHEK1 CHEK2 CHRM3 CIC CILK1 CLDN18 CLYBL CNTNAP2 COL1A1 COL2A1 COL4A2 CREBBP CRKL CRLS1 CSF1R CSF3R CSMD3 CTCF CTNNA1 CTNNA2 CTNNB1 CUL3 CUX1 CXCR4 CYLD CYP2C19 CYP2C8 CYP2D6 CYP3A4 CYP3A5 DCC DDIT3 DDR2 DDX3X DEFB121 DICER1 DLG2 DMD DNMT3A DOK6 DOT1L DPP6 DPYD DUSP4 DUSP6 DYNC1I1 EBF1 EDA EDNRB EGFR EGR3 EIF4A2 ELF3 EMSY ENTREP1 EP300 EPCAM EPHA3 EPHA5 EPHA6 EPHA7 EPHB1 EPHB4 EPHB6 EPPK1 ERBB2 ERBB3 ERBB4 ERCC2 ERCC6L ERG ESPL1 ESR1 ESR2 ETV6 EWSR1 EZH1 EZH2 FAF1 FANCA FANCC FANCD2 FANCE FANCG FANCL FBXO43 FBXW7 FCRL5 FGF10 FGF13 FGF14 FGF19 FGF23 FGF3 FGF4 FGF6 FGFR1 FGFR2 FGFR3 FGFR4 FGGY FH FHIT FKBP9 FLCN FLT1 FLT3 FLT4 FOXA1 FOXA2 FOXO1 FOXP1 FSIP1 FUBP1 FUS FYN GAB2 GABRR2 GAK GATA1 GATA2 GATA3 GID4 GIGYF2 GIPC3 GLI1 GLI2 GNA11 GNAQ GNAS GPHN GPR156 GPSM1 GRIA1 GRIN2A GRM3 GRM7 GSK3A GSK3B GSTP1 GTF2I GUCY1A2 H1-2 H2BC5 H3-5 H3C2 HDAC4 HDAC9 HGF HIF1A HMCN1 HNF1A HOXA3 HOXB13 HRAS HS3ST3A1 HSP90AA1 HSPA2 HSPA5 IDH1 IDH2 IGF1R IGF2R IKBKE IKZF1 IKZF2 IKZF3 IL36A IL4 IL7R INSR IQCJ-SCHIP1 IRF3 IRF4 IRS2 ITGA9 JAK1 JAK2 JAK3 JAKMIP2 JAZF1 KAT6A KATNBL1 KCNB1 KCNJ13 KDM5A KDM5C KDM6A KDR KEAP1 KIT KLF4 KLHL15 KLHL32 KLHL6 KMT2A KMT2B KMT2C KMT2D KRAS KREMEN2 LARS1 LDLRAD4 LEF1 LIFR LIPI LRP1B LRP6 LRRK2 LTK LUM MACROD2 MAF MAGI2 MAP2K1 MAP2K2 MAP2K4 MAP3K1 MAP3K2 MAP3K20 MAP3K5 MAP3K7 MAP3K9 MAP4K3 MAPK8IP1 MCTP1 MDM2 MDM4 MECOM MED12 MEF2B MEN1 MET MGA MGAT4C MITF MKRN2 MLH1 MOB2 MPL MRAS MRE11 MTOR MUC12 MUC16 MUTYH MYB MYBL1 MYBPC1 MYC MYCN MYD88 MYH9 MYO16 N4BP2L2 NAALADL2 NAV3 NBN NCOR1 NF1 NF2 NFE2L2 NFE2L3 NFKBIA NFKBIE NIPBL NLGN1 NLGN3 NLRC5 NOTCH1 NOTCH2 NOTCH3 NOVA1 NPM1 NRAS NRCAM NRG1 NRXN3 NSD1 NSD2 NT5C2 NTRK1 NTRK2 NTRK3 NUP93 NUP98 NUTM1 NYAP2 OLFML1 OR4K2 OR5L1 PAK3 PALB2 PALM2AKAP2 PAX3 PAX5 PAX8 PBRM1 PCBP1 PCDH11X PCDH9 PDGFB PDGFRA PDGFRB PDK1 PDPK1 PDS5B PGM5 PHF20 PHLPP2 PIK3CA PIK3CG PIK3R1 PIK3R2 PIM1 PKD1L3 PKHD1 PLAC8 PLCG1 PLCH2 POLD1 POLE POLQ POLR2F POT1 PPM1D PPP2R1A PPP6C PRDM1 PRDM16 PRKACA PRKAR1A PRKCA PRKDC PRKG1 PRSS1 PRX PTCH1 PTCH2 PTCHD4 PTEN PTK2B PTPN1 PTPN11 PTPRD PTPRK PTPRQ PTPRT PXDNL PYDC2 RAB27B RAC1 RAC2 RAD21 RAD50 RAD51C RAD51D RAF1 RARA RASA1 RB1 RBM10 RBMS3 REL RELA RET RGS7 RHEB RHOA RHOT1 RICTOR RIT1 RNF43 ROR1 ROR2 ROS1 RPL22 RPL5 RPTOR RRAS RRAS2 RUNX1 RUNX1T1 SCRN1 SDHA SDHB SDHC SETBP1 SETD2 SF3B1 SGK1 SH2B3 SHH SHOC2 SIN3A SLC1A1 SLC22A10 SLC5A5 SLC7A8 SLC9A7 SLCO1B3 SLITRK6 SMAD2 SMAD4 SMARCA2 SMARCA4 SMARCB1 SMC1A SMC3 SMG7 SMO SNTG1 SNX31 SORL1 SOS1 SOS2 SOX10 SOX17 SOX9 SPEN SPOCK3 SPOP SPRED1 SPRY4 SPTA1 SRC SRPRB SS18 STAG1 STAG2 STAM2 STAT3 STAT4 STAT5A STAT5B STAT6 STK11 SUCO SUFU SUGCT SUPT3H SUZ12 TACC1 TAF1 TBC1D32 TBL1XR1 TBX22 TBX3 TCF3 TCF4 TCF7L1 TCF7L2 TCL1A TENT5C TERT TET2 TFE3 TFEB TGFBR2 TLE2 TLR4 TMPRSS2 TNC TNFAIP3 TNFRSF14 TNKS TNKS2 TNNI3K TOP1 TOX3 TP53 TP63 TRAF7 TRPM1 TRPM3 TRRAP TSC1 TSC2 TSHR TSHZ2 TSHZ3 TXNIP U2AF1 UGT1A4 UGT1A5 UGT1A6 USP6 USP7 USP9X VAT1L VEZF1 WAPL WDR17 WDR59 WRN WT1 XIRP2 XPO1 XRCC2 XRCC3 XRCC5 YAP1 YWHAE ZBTB32 ZFHX3 ZFPM2 ZMYM3 ZNF2 ZNF217 ZNF276 ZNF668 ZNF69 ZNF703 ZRSR2

Column: media-6.xlsx-Data_Points-Unnamed_7
Genes (71): ABL1 AKT3 APEX1 AR ARID1A ASXL1 ATM BCL9 BRCA1 BRCA2 CD274 CDH1 CDKN2A CHEK2 EGFR ERBB2 ERBB3 ERBB4 EZH1 EZH2 FBXW7 FGFR1 FGFR3 FGFR4 GAS6 GNA11 HABP2 HS6ST3 IDH1 IGF1R JAK1 JAK3 KDM6A KDR KEAP1 KIT KRAS MET MLH1 MPL MTOR MYCN NF1 NOTCH1 NTRK1 PDGFRB PIK3CA PIK3R1 PNP PPARG PTEN RAC1 RAD51 RAF1 RB1 RET ROS1 RUNX1 SMAD4 SMARCB1 SMO SOX2 STAG2 STK11 TERT TET2 TP53 TSC1 TSC2 TSHR WT1

Column: NIHPP2024.07.23.604673v1-supplement-7.pdf-0-CALML5
Genes (41): APLP2 AREG ASAH1 C12orf75 CSTA DSEL FGFBP1 FRMD6 GLS GPM6B HMG20B ID3 KRT14 KRT17 KRT5 KRT6A KRT6B LAMA3 LAMB3 LAMC2 LGALS3 MFSD12 MITF MPC2 MYL6 OSTM1 PAEP PCSK7 PGRMC1 PLEKHA5 PLPP3 QPCT RAB27A RAB32 S100A14 S100A2 SEPTIN11 SFN SLC45A2 TBC1D7 TDRD3
